Paper: PMC10297348
Gene lists read by software from the paper's tables and supplementary files (Rummagene). Names were converted to human gene symbols, whatever the organism studied; row order is not kept.

Column: diagnostics-13-02097.pdf-11-F4
Genes (5): ATP5PF, F5, F7, F8, F9
